Paper: PMC5133745
Gene lists read by software from the paper's tables and supplementary files (Rummagene). Names were converted to human gene symbols, whatever the organism studied; row order is not kept.

Column: 13223_2016_Article_166.nxml--Gene_affected
Caption: the diagnosis was carried out and confirmation by Sanger sequencing are listed in Table **2**  Detailed genetic analysis of some PID patients from PIDB in IranCDX1 (exone 3)NFKB2–BTKSPINK5PIK3CDRFXANKSTAT 1ATM gene (exon 39)PTPRC(CD45RO)NCF1WASTNFRSF13BITGB2CYBB (exon 3)MEFVJAGN1STK4TNFSF5CYBACYBB
Genes (15): NFKB2, BTK, MEFV, SPINK5, PIK3CD, CD40LG, CYBB, CYBA, JAGN1, RFXANK, NCF1, TNFRSF13B, ITGB2, WAS, STK4
